Paper: PMC9501935
Source: Rummagene, which extracts columns of genes from supplementary tables. Genes are given as human symbols even where the study used another organism, and not in the table's order.

Column: ijms-23-10857.nxml--Subdivision
Caption: and tissue localizations [12]. More information about the CPA1 superfamily can be found in **Table 1**  The cation proton antiporter 1 (CPA1) superfamilySLC9A1SLC9A2SLC9A3SLC9A4SLC9A5SLC9A6SLC9A7SLC9A8SLC9A9SLC9C1SLC9C2SLC9B1SLC9B2
Genes (12): SLC9A1, SLC9A2, SLC9A3, SLC9A4, SLC9A5, SLC9A6, SLC9A7, SLC9A8, SLC9A9, SLC9B1, SLC9B2, SLC9C2

Column: ijms-23-10857.nxml--Coding_Gene
Genes (13): SLC9A1, SLC9A2, SLC9A3, SLC9A4, SLC9A5, SLC9A6, SLC9A7, SLC9A8, SLC9A9, SLC9B1, SLC9B2, SLC9C1, SLC9C2
